Paper: PMC11695685
Source: Rummagene, which extracts columns of genes from supplementary tables. Genes are given as human symbols even where the study used another organism, and not in the table's order.

Column: 41598_2024_Article_83921.nxml-Table_2-Protein; 41598_2024_83921_MOESM1_ESM.docx-1-Gene_Name
Genes (6): PLK1, ATM, MAPK14, ABCB1, BCL2, HMOX1
